Source: Rummagene, which extracts columns of genes from supplementary tables. Genes are given as human symbols even where the study used another organism, and not in the table's order.

Genes (454): A1BG, A1CF, AADAC, AADAT, ABAT, ABCA6, ABCB11, ABCB4, ABCC2, ABCC6, ABCG5, ABCG8, ACAA1, ACAA2, ACADSB, ACMSD, ACOT12, ACOX2, ACSL1, ACSM2A, ACSM2B, ACSM3, ACSM5, ADH1A, ADH1B, ADH1C, ADH4, ADH6, ADRA1A, AFM, AFP, AGMO, AGT, AGXT, AGXT2, AHSG, AKR1C1, AKR1C4, AKR1D1, ALB, ALDH1L1, ALDH2, ALDH4A1, ALDH6A1, ALDH8A1, ALDOB, AMBP, ANG, ANGPTL3, ANGPTL6, ANGPTL8, AOX1, APCS, APOA1, APOA2, APOA5, APOB, APOC1, APOC2, APOC3, APOC4, APOE, APOF, APOH, AQP9, ARG1, ARID3C, ARSL, ART4, ASCL1, ASGR1, ASGR2, ASPDH, ASPG, ASS1, ATF5, AZGP1, BAAT, BCHE, BCO2, BDH1, BHMT, BHMT2, C1S, C2, C2orf72, C3, C4A, C4B, C4BPA, C4BPB, C5, C6, C8A, C8B, C8G, C9, CA5A, CAT, CBS, CCL16, CDO1, CES1, CFB, CFH, CFHR1, CFHR2, CFHR3, CFHR4, CFHR5, CFI, CHST13, CIDEB, CLDN14, CLEC1B, CLEC4G, CLEC4M, CNDP1, COLEC10, CP, CPB2, CPN1, CPN2, CPS1, CRHBP, CRP, CTH, CUX2, CXCL2, CYB5A, CYP1A1, CYP1A2, CYP26A1, CYP27A1, CYP2A13, CYP2A6, CYP2A7, CYP2B6, CYP2C18, CYP2C19, CYP2C8, CYP2C9, CYP2D6, CYP2E1, CYP2J2, CYP39A1, CYP3A4, CYP3A43, CYP3A5, CYP3A7, CYP3A7-CYP3A51P, CYP4A11, CYP4A22, CYP4F11, CYP4F2, CYP4F3, CYP7A1, CYP8B1, DAO, DCXR, DEPDC7, DGAT2, DHTKD1, DIO1, DMGDH, DNAJC25, DNASE1L3, DNMT3L, DPYS, ECHDC2, EHHADH, ELFN1, ELOVL2, ENTPD5, EPHX1, EPO, ETNK2, ETNPPL, EVA1A, F10, F11, F12, F13B, F2, F5, F7, F9, FABP1, FAH, FBP1, FCN2, FCN3, FETUB, FGA, FGB, FGF21, FGG, FGL1, FMO3, FMO4, FMO5, FOXA3, FTCD, FUOM, FYB2, G6PC1, GALP, GAS2, GATM, GBP7, GC, GCGR, GCKR, GDF2, GFRAL, GHR, GJB1, GLDC, GLS2, GLTPD2, GLYAT, GLYATL1, GLYATL3, GLYCTK, GNMT, GOLGA6B, GOLT1A, GPLD1, GRB14, GRHPR, GSTA1, GSTA2, GSTM1, GSTZ1, GYS2, HAAO, HABP2, HAL, HAMP, HAO1, HAO2, HGD, HGFAC, HJV, HMGCS2, HOGA1, HP, HPD, HPN, HPR, HPX, HRG, HS3ST3B1, HSD11B1, HSD17B13, HSD17B6, HYAL1, IDO2, IGFALS, IGFBP1, IGSF23, IL1RAP, IL27, INHBC, INHBE, INSIG1, ITIH1, ITIH2, ITIH3, ITIH4, KDM8, KHK, KLB, KLKB1, KMO, KNG1, KRTAP5-6, LBP, LCAT, LEAP2, LECT2, LGSN, LIME1, LIMS4, LIPC, LOC102724560, LPA, LRG1, MASP2, MAT1A, MBL2, MGST1, MLIP, MSMO1, MST1, MT1B, MTHFD1, MTHFS, MTTP, NADK2, NAT2, NNMT, NPW, NR0B2, NR1H4, NR1I2, NR1I3, OIT3, ONECUT1, ORM1, ORM2, OSGIN1, OTC, OXT, PAH, PANK1, PAQR9, PBLD, PCK1, PCK2, PCSK6, PCSK9, PECR, PFKFB1, PGLYRP2, PHYH, PIPOX, PKLR, PLA2G12B, PLG, PLGLB1, PLGLB2, PLIN2, PNPLA3, PON1, PON3, PRAMEF10, PRG4, PROC, PRODH2, PROS1, PROX1, PROZ, PSAT1, PXMP2, PZP, RBP4, RBP5, RCL1, RDH16, RELN, RGN, RIDA, RIPPLY1, RNASE4, RND1, RTL4, RTP3, SAA1, SAA2, SAA2-SAA4, SAA4, SARDH, SDS, SEBOX, SEC14L2, SEC14L3, SEC14L4, SELENOP, SERPINA1, SERPINA10, SERPINA11, SERPINA3, SERPINA4, SERPINA5, SERPINA6, SERPINA7, SERPINC1, SERPIND1, SERPINF2, SERPING1, SHBG, SHMT1, SLC10A1, SLC13A5, SLC16A13, SLC17A2, SLC22A1, SLC22A10, SLC22A25, SLC22A7, SLC22A9, SLC25A13, SLC25A15, SLC25A18, SLC25A47, SLC27A2, SLC27A5, SLC28A1, SLC2A2, SLC30A10, SLC38A3, SLC38A4, SLC51A, SLC6A1, SLC6A12, SLCO1B1, SLCO1B3, SMLR1, SPDYC, SPP2, SRD5A2, ST6GAL1, SULT1E1, SULT2A1, TAS2R60, TAT, TBX15, TDO2, TF, TFR2, THPO, THRSP, TLCD4, TMEM176A, TMEM176B, TMEM220, TMEM82, TMPRSS6, TMT1B, TRIM55, TRPC5, TTC36, TTPA, TTR, UGT1A1, UGT1A4, UGT1A6, UGT1A9, UGT2A1, UGT2B10, UGT2B15, UGT2B4, UGT2B7, UGT3A1, UNC93A, UPB1, UPP2, UROC1, USH2A, VNN1, VTN, XDH, XYLB
Column: 12864_2018_5404_MOESM2_ESM.xlsx-List_16-Gene
Caption: DGE analysis identified 33**2**  All gene lists. (XLSX 3055 kb)

Genes (454): A1BG, A1CF, AADAC, AADAT, ABAT, ABCA6, ABCB11, ABCB4, ABCC2, ABCC6, ABCG5, ABCG8, ACAA1, ACAA2, ACADSB, ACMSD, ACOT12, ACOX2, ACSL1, ACSM2A, ACSM2B, ACSM3, ACSM5, ADH1A, ADH1B, ADH1C, ADH4, ADH6, ADRA1A, AFM, AFP, AGMO, AGT, AGXT, AGXT2, AHSG, AKR1C1, AKR1C4, AKR1D1, ALB, ALDH1L1, ALDH2, ALDH4A1, ALDH6A1, ALDH8A1, ALDOB, AMBP, ANG, ANGPTL3, ANGPTL6, ANGPTL8, AOX1, APCS, APOA1, APOA2, APOA5, APOB, APOC1, APOC2, APOC3, APOC4, APOE, APOF, APOH, AQP9, ARG1, ARID3C, ARSL, ART4, ASCL1, ASGR1, ASGR2, ASPDH, ASPG, ASS1, ATF5, AZGP1, BAAT, BCHE, BCO2, BDH1, BHMT, BHMT2, C1S, C2, C2orf72, C3, C4A, C4B, C4BPA, C4BPB, C5, C6, C8A, C8B, C8G, C9, CA5A, CAT, CBS, CCL16, CDO1, CES1, CFB, CFH, CFHR1, CFHR2, CFHR3, CFHR4, CFHR5, CFI, CHST13, CIDEB, CLDN14, CLEC1B, CLEC4G, CLEC4M, CNDP1, COLEC10, CP, CPB2, CPN1, CPN2, CPS1, CRHBP, CRP, CTH, CUX2, CXCL2, CYB5A, CYP1A1, CYP1A2, CYP26A1, CYP27A1, CYP2A13, CYP2A6, CYP2A7, CYP2B6, CYP2C18, CYP2C19, CYP2C8, CYP2C9, CYP2D6, CYP2E1, CYP2J2, CYP39A1, CYP3A4, CYP3A43, CYP3A5, CYP3A7, CYP3A7-CYP3A51P, CYP4A11, CYP4A22, CYP4F11, CYP4F2, CYP4F3, CYP7A1, CYP8B1, DAO, DCXR, DEPDC7, DGAT2, DHTKD1, DIO1, DMGDH, DNAJC25, DNASE1L3, DNMT3L, DPYS, ECHDC2, EHHADH, ELFN1, ELOVL2, ENTPD5, EPHX1, EPO, ETNK2, ETNPPL, EVA1A, F10, F11, F12, F13B, F2, F5, F7, F9, FABP1, FAH, FBP1, FCN2, FCN3, FETUB, FGA, FGB, FGF21, FGG, FGL1, FMO3, FMO4, FMO5, FOXA3, FTCD, FUOM, FYB2, G6PC1, GALP, GAS2, GATM, GBP7, GC, GCGR, GCKR, GDF2, GFRAL, GHR, GJB1, GLDC, GLS2, GLTPD2, GLYAT, GLYATL1, GLYATL3, GLYCTK, GNMT, GOLGA6B, GOLT1A, GPLD1, GRB14, GRHPR, GSTA1, GSTA2, GSTM1, GSTZ1, GYS2, HAAO, HABP2, HAL, HAMP, HAO1, HAO2, HGD, HGFAC, HJV, HMGCS2, HOGA1, HP, HPD, HPN, HPR, HPX, HRG, HS3ST3B1, HSD11B1, HSD17B13, HSD17B6, HYAL1, IDO2, IGFALS, IGFBP1, IGSF23, IL1RAP, IL27, INHBC, INHBE, INSIG1, ITIH1, ITIH2, ITIH3, ITIH4, KDM8, KHK, KLB, KLKB1, KMO, KNG1, KRTAP5-6, LBP, LCAT, LEAP2, LECT2, LGSN, LIME1, LIMS4, LIPC, LPA, LRG1, MASP2, MAT1A, MBL2, MGST1, MLIP, MSMO1, MST1, MT1B, MTHFD1, MTHFS, MTTP, NADK2, NAT2, NNMT, NPW, NR0B2, NR1H4, NR1I2, NR1I3, OIT3, ONECUT1, ORM1, ORM2, OSGIN1, OTC, OXT, PAH, PANK1, PAQR9, PBLD, PCK1, PCK2, PCSK6, PCSK9, PECR, PFKFB1, PGLYRP2, PHYH, PIPOX, PKLR, PLA2G12B, PLG, PLGLB1, PLGLB2, PLIN2, PNPLA3, PON1, PON3, PRAMEF10, PRG4, PROC, PRODH2, PROS1, PROX1, PROZ, PSAT1, PXMP2, PZP, RBP4, RBP5, RCL1, RDH16, RELN, RGN, RIDA, RIPPLY1, RNASE4, RND1, RTL4, RTP3, SAA1, SAA2, SAA2-SAA4, SAA4, SARDH, SDS, SEBOX, SEC14L2, SEC14L3, SEC14L4, SELENOP, SERPINA1, SERPINA10, SERPINA11, SERPINA3, SERPINA4, SERPINA5, SERPINA6, SERPINA7, SERPINC1, SERPIND1, SERPINF2, SERPING1, SHBG, SHMT1, SLC10A1, SLC13A5, SLC16A13, SLC17A2, SLC22A1, SLC22A10, SLC22A25, SLC22A7, SLC22A9, SLC25A13, SLC25A15, SLC25A18, SLC25A47, SLC27A2, SLC27A5, SLC28A1, SLC2A2, SLC30A10, SLC38A3, SLC38A4, SLC51A, SLC6A1, SLC6A12, SLCO1B1, SLCO1B3, SMLR1, SPDYC, SPP2, SRD5A2, ST6GAL1, SULT1E1, SULT2A1, TAS2R60, TAT, TBX15, TDO2, TF, TFR2, THPO, THRSP, TLCD4, TMEM176A, TMEM176B, TMEM220, TMEM82, TMPRSS6, TMT1B, TRIM55, TRPC5, TTC36, TTPA, TTR, UGT1A1, UGT1A3, UGT1A4, UGT1A6, UGT1A9, UGT2A1, UGT2B10, UGT2B15, UGT2B4, UGT2B7, UGT3A1, UNC93A, UPB1, UPP2, UROC1, USH2A, VNN1, VTN, XDH, XYLB
Column: 12864_2018_5404_MOESM2_ESM.xlsx-List_16-Gene_name
Caption: DGE analysis identified 33**2**  All gene lists. (XLSX 3055 kb)

Paper: PMC6335716
